Gene lists read by software from the paper's tables and supplementary files (Rummagene). Names were converted to human gene symbols, whatever the organism studied; row order is not kept.

Genes (21): ZNF598 ABCA3 NME3 E4F1 HS3ST6 BRICD5 GFER TMEM204 PDPK1 CRAMP1 CASKIN1 NOXO1 IFT140 HAGH RAB26 CCNF ARID1B RPL3L TBL3 MLST8 RPS2
Column: 12885_2019_5633_MOESM2_ESM.xlsx-LOH_ARID1BandTSC2-GENE
Caption: in renal or hepatic AML and absent in blood revealed a variant in SIPA1L3 (c.187_19**2**)  Exome CNV calls and heterozygous SNPs in the ARID1B or TSC2 region. Microsoft Excel spreadsheet file containing the worksheets “summary”, “CNVkit_exome-aberrations” and “LOH_ARID1BandTSC2”. The “summary” worksheet contains a detailed description of all other worksheets and the respective data columns. The “CNVkit_exome-aberrations” worksheet contains all the segments called by CNVkit 0.9.4.dev0 which have a copy numer different from 2. The “LOH_ARID1BandTSC2” worksheet contains all heterozygous single nucleotide variants called in the PBL and both kindey and liver AML samples with at least 20 bp coverage in each sample (to reduce sampling bias) with 500 k bases of the ARID1B (chr6[hg19]:156599064–158,031,913) or TSC2 (chr16[hg19]:1597990–2,638,713) gene. Fisher’s exact test from R version 3.4.3 was used to calculate p-values between the PBL and AML read coverages at each SNV position to check for significant deviation from the expected allele fraction. (XLSX 48 kb)

Paper: PMC6511147
